Source: Rummagene, which extracts columns of genes from supplementary tables. Genes are given as human symbols even where the study used another organism, and not in the table's order.

Genes (21): CD19 TIGIT CD33 IL3RA CD8A PTPRC CD4 NCAM1 CD274 FUT4 LAG3 HAVCR2 FCGR1A CD86 IL7R CD14 CD34 CEACAM8 GATA3 CD27 THBD
Column: crc-25-0332_supplementary_table_3_suppst3.xlsx-Sheet1-Supplemental_Table_3_Mass_Cytometry_Antibodies_and_Metals

Paper: PMC12631056
